Paper: PMC3514195
Source: Rummagene, which extracts columns of genes from supplementary tables. Genes are given as human symbols even where the study used another organism, and not in the table's order.

Column: 1465-9921-13-69.nxml--AT2_cells
Caption: H292 cells in a concentration-dependent manner, but not in normal primary hAT2 cells (Figure **3**)  Genes that were up- or down-regulated in A549 cells by HSULF-1Gene symbolAPAF1BAXCASP3CASP6RIPK2TNFRSF10BTNFRSF25TNFRSF9TNFSF10LTBRBCL2A1CD40LGXIAP
Genes (6): BCL2A1, BCL2L11, CASP7, DAPK1, IGF1R, TNFRSF9

Column: 1465-9921-13-69.nxml--H292_cells
Genes (17): BAG1, BAG4, BAX, BCL2A1, CASP6, CASP8, CD70, CIDEA, DFFA, FAS, GADD45A, IGF1R, MCL1, TNFRSF9, TNFSF10, TNFSF8, TP73

Column: 1465-9921-13-69.nxml--A549_cells
Genes (13): APAF1, BAX, BCL2A1, CASP3, CASP6, CD40LG, LTBR, RIPK2, TNFRSF10B, TNFRSF25, TNFRSF9, TNFSF10, XIAP
